Gene lists read by software from the paper's tables and supplementary files (Rummagene). Names were converted to human gene symbols, whatever the organism studied; row order is not kept.

Genes (7): TMPRSS2 ABO IFITM3 DBP GSTT1 ACE DPP4
Column: JMV-94-1846.nxml--Gene

Paper: PMC9015257
